Paper: PMC8285408
Gene lists read by software from the paper's tables and supplementary files (Rummagene). Names were converted to human gene symbols, whatever the organism studied; row order is not kept.

Column: 41467_2021_24365_MOESM4_ESM.xlsx-SF9_aii-Unnamed_9
Genes (11): C6 BBS9 SUPT20H PLAC8 C12orf57 C5 C3 C4A C7 C2 C9

Column: 41467_2021_24365_MOESM4_ESM.xlsx-SF9_bc_dii-Unnamed_7
Genes (10): C2 C5 C12orf57 C6 C3 SUPT20H PLAC8 C7 C4A C9

Column: 41467_2021_24365_MOESM4_ESM.xlsx-SF9_eii-Unnamed_6
Genes (9): C12orf57 C3 C4A C5 C9 C6 C2 C7 SUPT20H
